Gene lists read by software from the paper's tables and supplementary files (Rummagene). Names were converted to human gene symbols, whatever the organism studied; row order is not kept.

Genes (90): ACTB, ADCY10, ADK, ADSL, ADSS2, AICDA, AK3, AKAP8, AKAP9, ALB, AMPD1, AMPD2, AMPD3, ARG1, ARG2, ARL2, ARL3, ARL6, ATP12A, ATP5F1B, ATRX, B4GALT1, BRCA2, CACTIN, CANX, CD63, CD9, CDK2, CDR2, CENPI, CLASP1, DHFR, DNASE1, DPY30, EEA1, EEF1A1, EEF1A2, EXO1, FBL, GAPDH, GCG, GLI1, GMPR, GMPR2, GPI, H3C2, H4C5, HMGCS2, HPRT1, HSPA9, IFT172, IFT20, IL10, IL4, IMPDH1, IMPDH2, KCNH2, LMLN, LSM2, MT-CYB, MYC, MYCBPAP, MYOC, NDE1, NFATC4, NR6A1, PEX19, PKLR, PKM, PLG, PML, POLI, POLR2G, PPA1, PRMT7, PTGES2, RPL22, SCAI, SPAG6, TASP1, TBCB, TBCD, TCP1, TGOLN2, THOP1, TPI1, TTC21B, TUB, VPS26A, VPS72
Column: 41598_2024_55302_MOESM5_ESM.xlsx-CL_Brener-Caco2-Display_name

Genes (129): ACE, ACE2, ACKR1, ACTB, ADCY10, ADK, ADM, ADSL, ADSS2, AICDA, AKAP8, AKAP9, ALB, ALG6, AMPD1, AMPD2, AMPD3, APOB, AQP4, ARG1, ARG2, ARL2, ARL3, ARL6, ATP12A, ATP5F1B, ATRX, B4GALT1, BRCA2, C1R, CALM1, CALM3, CANX, CCR3, CD3E, CD4, CD47, CDK2, CDR2, CENPI, CLASP1, CRP, CYB5A, DHFR, DNAJC27, DPY30, EDEM1, EEA1, EEF1A1, EMP1, ERLEC1, EXO1, FOS, GAPDH, GCG, GLI1, GMPR, GMPR2, H3C13, H3C15, H3C2, H4C3, H4C6, HDAC1, HDAC6, HPRT1, HSP90B1, HSPA9, IFT172, IFT20, IL10, IMPDH1, IMPDH2, LAMP1, LMAN1, LMLN, LSM2, MAPK9, MLH1, MSH6, MYC, MYCBPAP, MYOC, NDE1, NFATC4, NOG, NPY, NUTF2, OS9, P4HB, PCF11, PDIA3, PEX19, PKM, PLG, PML, POLI, POLR2G, PPA1, PSAP, PTGES2, PTX3, RAD52, RAG2, RPS27A, SCAI, SMC5, SPAG6, SPATA6, SSU72, TAPBP, TASP1, TBCB, TBCD, TGOLN2, THBS1, THOP1, TMLHE, TNFRSF4, TRIM17, TRIM32, TRIM5, TTC21B, TUB, TYR, UCN, UGGT1, VIP, VPS26A
Column: 41598_2024_55302_MOESM5_ESM.xlsx-Dm28c-Caco2-Display_name

Paper: PMC10904747
